Paper: PMC12643048
Gene lists read by software from the paper's tables and supplementary files (Rummagene). Names were converted to human gene symbols, whatever the organism studied; row order is not kept.

Column: JCMM-29-e70958-s001.docx-1-gene
Genes (78): IRAK2, RIPK3, BCL2L10, CD44, PPT1, ZBP1, IFNG, DPYD, VDAC3, IRF1, CASP5, IFNGR1, FASLG, GZMB, PLA2G4B, BCL2, PSME2, PLPPR4, IL1B, PSMB10, USP21, RBCK1, CYBB, TRPM7, PSMF1, TRAF5, HSP90AB1, LUM, HGF, LY96, PRF1, CSF2RB, TLR4, FNTA, BIRC3, CCND1, CASP1, PIK3CG, GPX3, PSMB8, IL18, MMP2, DCN, AVPR1A, CD2, HMOX1, TNFSF10, PSMB5, MACROH2A1, CASP4, PLA2G4C, TGFBR3, TAP1, FAS, CD14, TICAM1, PIK3CB, TNFRSF10C, NLRP3, LGALS3, PIK3R5, PSMB4, PDGFRB, BGN, PLCB2, FTH1, LMNB1, JAK1, TIMP3, ATM, GNA15, GAS2, CYLD, PSMB9, STAT4, CD69, BMP2, JMJD7-PLA2G4B

Column: JCMM-29-e70958-s001.docx-2-gene
Genes (14): FAS, IL18, CD2, PRF1, CD69, STAT4, CD44, FASLG, CASP1, GZMB, LGALS3, IRF1, CYBB, TNFSF10
